Gene lists read by software from the paper's tables and supplementary files (Rummagene). Names were converted to human gene symbols, whatever the organism studied; row order is not kept.

Genes (2231): RHOQ, CDK4, KPNA4, TMEM184C, NUCLEOLIN, BHLHE41, PMP22, CCT5, HERC2, FLOT1, XRCC4, REL, FUS, ZNF736, RNF149, SYPL1, IFIT2, WBP11, G2E3, R3HCC1, RPP25, NBPF8, DCBLD1, SDCBP, UXT, RIN3, RPL7L1, AMPD2, PHACTR1, ARF4, CACUL1, TNIP2, PTP4A1, SOCS4, MORF4L2, MYLIP, MTDH, APOE, PNRC2, TBCA, SLC66A1, CASP3, ADD3, GLUL, LMBRD1, REEP5, RRP15, MTREX, CALM3, TRIR, CLDN4, UCP2, SLC25A4, PSIP1, IFRD1, UCHL5, PTK2B, WSB1, RAN, SLC27A1, POLR3A, QKI, HSPE1, AFF4, NUDT3, CPNE9, KIAA1191, MALT1, MICU2, NFIA, DYNC1LI1, FKBP5, NARS1, TSPAN4, NRIP1, DDX10, MAPK6, EEF1AKMT2, CASP4, SNW1, CCNI, CD151, GNB1, HSPA5, RPS26, NFE2L2, PTPRN2, SND1, GNS, IFI6, C3, CD14, HLA-DPA1, MAN1A2, S100A11, MEAF6, TFRC, FNIP2, ZBTB6, ZBTB41, RBMS1, CTTNBP2NL, RIOK1, NDUFV3, ACTB, TNF, SRRM1, SLC25A39, FKBP11, MRPL20, ETHE1, SOD2, CAPRIN2, GPX3, ZNF106, MAPK1, GMDS, RRAGA, CCDC50, CALM1, CYTH1, SLC25A29, SAT1, RNH1, RASGEF1B, GCC2, GSTA2, ZBTB4, ABCF1, MCEE, HSPD1, MRPL18, KDSR, MRPS5, KLK7, MLXIP, QPRT, RPS28, MTR, MICOS10, CAPZA1, MNDA, MBNL1, HIGD1A, TAX1BP1, CTSH, EGR3, USP8, TES, SDSL, VSIR, SESN1, BEST1, SYK, VPS4B, GLRX2, RPL31, IYD, EEF2, KLC1, MTCH2, DCLRE1B, UQCR10, RPL12, CIAO2A, BTG2, KLHL5, AP1S1, BORCS6, POLR2F, CLK1, ZFHX3, CD53, DCK, DUSP1, ATRAID, RAD23B, SPAG9, ERBIN, HOXA5, SUPT6H, EIF3E, PHC2, ZNF207, PITPNC1, CYSTM1, CKS2, POLR1C, BAG6, SPCS2, EIF3G, MPST, CHMP1A, LPXN, PPIF, PHF20, MBTD1, LARP7, TRIP11, DENND3, EEF1B2, PHF14, RPS8, NAP1L4, CCL4, RBX1, ATM, STK3, ELF1, HNRNPA3, CEP170, INPP5D, AHCYL1, AFG3L2, P4HTM, BCCIP, APOD, MCUR1, LYPLA2, RPL28, NUP62, STIP1, SERPINB9, PSENEN, TFEC, SKA2, DIPK2A, EVI5, TMEM170A, IER3IP1, ARFGAP1, SLC25A28, CKAP4, UBAP2L, MUS81, GLUD1, CAMK2D, RRBP1, TEX9, ANAPC13, MBIP, HEXA, DDX27, PRR7, KBTBD8, PGP, CRYZ, SLC25A24, WAPL, ARF6, RFC1, CBFA2T2, CCL3, LARP1, NFE2L1, STXBP2, FADS1, TMEM14C, ZEB1, EHD4, RPL18A, SBSPON, APAF1, SKIC3, CD59, MTPN, ZNHIT6, ZNF316, WDR43, RSL24D1, MAP2K2, FBXL4, PSME1, THAP4, FRMD4B, ACSL3, SNX9, USP16, SYT10, ARL5B, CALCOCO2, USP3, CA12, DHX29, MEF2C, GUSB, COX6B1, GATAD1, EPCAM, CLIP1, PHYH, MXRA8, DYNLT1, NFYB, PFN1, PPP6R2, SRP72, MT-ATP8, POMP, USP15, DAPP1, NTNG1, PTCD3, CLDN10, ANKRD12, VOPP1, TUBA1B, PHPT1, CCL3L1, TAOK1, EXOSC9, ABI1, C8orf33, MRPS12, TSLIG2, TLE4, SUCLG1, H3-3B, AREG, NSMCE2, S100A4, COX4I1, FABP5, RB1, PLTP, RBM22, MT-ND6, FOSL2, EIF2AK4, CNTRL, ABCD3, SLC25A1, FAM120B, CD55, RC3H1, ANKRD44, ARL1, VDR, RAP2B, TRIB3, S100A10, TNFSF12, GIPC1, VIRMA, SPOCK2, HINT1, PAF1, PDE4B, LPCAT3, BMP2K, CD2AP, SESN3, LYZ, HECTD1, GPCPD1, NPC2, SF3B1, JAML, AP3D1, KIAA0930, VEZF1, PIP4P2, SMIM5, PGRMC1, HDHD3, CCDC148, TCEAL8, SETD3, NR3C1, RASSF4, NTMT1, UBB, AMZ2, C19orf25, WAS, CPEB4, GPR27, GXYLT1, GDI2, LSM10, EBAG9, ZC3H7A, ZNF703, RGL1, RECQL, NTPCR, ITCH, C6orf62, METTL1, ALDH2, ACTMAP, UBA52, EPAS1, SSBP1, ETV3, MOB4, EMP3, VANGL1, PRPF40A, FAM177A1, WHRN, CCND2, PLXNC1, ALDH6A1, SYNGR2, RUSC1, ZNF7, CAPG, TBC1D5, KBTBD7, PPP1R12A, VIM, YWHAZ, FOXP1, RAB11A, TMEM18, PLAUR, RPAP2, PPP1R15B, ATP6V0B, BACE1, BAG4, TAF7, HSPA1A, RTN4, CERS6, B2M, LAMTOR5, IGF1R, RSRC1, AKAP9, NDUFA1, MBD2, NSMAF, ARHGAP35, RGCC, MTIF2, SLC49A4, MARCKS, ATP5IF1, GPAT3, MT-ND1, SRRT, SYNCRIP, NPM1, GSTP1, CCT6A, JMY, HAAO, SLC12A1, CIRBP, CNKSR3, WARS1, DEDD2, FTL, EGR1, NASP, FUT8, PACS2, FCN1, HDAC9, EPS15L1, APC, ESCO1, MAPKAPK2, AAK1, MYO5A, EIF3A, PTP4A2, MSR1, ODC1, F13A1, SYNE2, SMC6, MYL12A, ARID4B, LDHB, SNRPD3, POLD2, HDAC6, SELENOM, SCYL2, PICALM, ASB1, ZFP36L1, SELENOW, GNB2, TMEM250, RPL35, ACTG1, PREX1, SORT1, OTUD1, SCP2, TRAM2, KRABD5, SLC36A4, VDAC1, PJA2, TOB1, YY1, CCDC107, AHNAK, ARL6IP1, ALOX5, ZNF672, PMS1, TNPO2, MYG1, IDI1, KRIT1, DICER1, PBRM1, IRS2, USP25, RSBN1L, SERP1, DNAJB6, LY96, CAPN2, PTPRC, PRDM2, COA1, SUGP2, CHMP2B, GNAI2, NUP107, NFKBIA, CHST3, TCF7L2, CLK3, MRPL33, AIMP1, PNPLA8, VPS26A, FCER1A, ASPSCR1, PLPBP, BBX, MTA1, PAG1, PIK3CD, ZNF267, MED29, DBI, PPP4R3B, SOCS1, APEX1, CSTB, HLA-F, HPS1, NDUFB1, DPEP1, SEC31A, PCCB, ADAR, C12orf57, CCNK, GGNBP2, SNX3, RPS19BP1, TCEAL9, TALDO1, SNX12, ARL4A, SLC10A7, USP53, RNF168, PHLDA2, TGFBI, SDCCAG8, TIMP3, HMGN2, TLR6, IFNAR1, FABP3, BLOC1S6, MKLN1, ZNF503, DOCK8, H1-10, TSC22D2, COX7A2L, CHN2, PRCP, SRRM2, MDM2, TOMM7, DEK, PABPC4, ABCB9, DESI1, POLR1H, AIF1, NAE1, HNRNPK, SLC7A6, FAU, SEC62, LMAN1, ANK2, CFAP97, CSF2RA, SWAP70, KTN1, MPRIP, RBIS, SBF2, MYL12B, RILPL2, TLNRD1, DNAJB1, YWHAH, CAMK2G, CSF3R, GSTM3, RFTN1, FOXO1, GNPTG, SAMD9, SCO1, YWHAB, TM2D3, DERL3, EDF1, PKIG, ROCK1, POLE3, GLIPR1, CYB5B, ELP5, STARD8, DENR, C9orf78, PLEKHO1, OSBPL1A, SMC3, PTGS2, ZNF451, SLC25A37, STK17A, EIF4B, MAGI1, SHTN1, GADD45GIP1, HNRNPF, GLA, PRP4K, BAZ1A, TNFRSF11B, TPM3, HNRNPDL, CKLF, CDK13, UXS1, LAPTM4A, MTF2, PLEKHB2, SMAD6, RAB5IF, SMCHD1, SULT1C2, KXD1, E2F4, CLSTN1, ARID1A, ZNF644, MRPS11, PPT1, FNBP1, PTGR1, UACA, ANAPC11, PPIB, PLG, METTL5, CD44, RAB7A, CAMTA2, CSDE1, NUB1, MED13, DHRS12, ARL6IP5, SUPT4H1, SPI1, EIF4A3, PPP3CA, HSP90AA1, KIF21A, HLA-DQA1, SH3YL1, CLU, APOBEC3C, RNF13, CHD2, CLTRN, INSIG1, INTS6, P4HA1, ZNF511, MKNK2, FAM204A, SPN, ICE1, KLHDC2, UBQLN1, MDM4, TIMM9, GADD45A, CCNH, RYBP, ZNF75A, RAD21, THOC7, APMAP, LIMS1, EZR, PIM3, SLC11A2, RCSD1, PSMA3, USF1, ZYX, KAT2B, BBIP1, CREB1, PTGES3, CWF19L2, CHUK, GRN, GYPC, SGK1, PILRA, USF2, LSM5, DYNLRB1, SLC25A6, SEC11A, SAMHD1, BOD1L1, CXCL8, NMRK1, ZNF33A, PTCH1, CDK8, RBM26, NDN, JTB, CSNK1D, TYSND1, DCXR, SELENOO, IL13RA1, EMILIN2, KLF10, HLA-DQB1, MIS18BP1, PSME2, DNAJA4, MT1G, TRIM56, EIF3F, SLC15A3, PTPN6, ARHGAP18, ZBTB44, EPS8, HSPA8, PRPF38B, FAM50A, CASP9, UBN2, OXSR1, EXOC7, ITGAL, IFT46, TACC1, ANAPC16, DDHD1, NUFIP2, CBX3, RUNX3, BCL6, MLLT11, DNAJA2, BSG, BTF3, NUDCD3, SLC16A1, UPRT, CD302, N4BP2, DR1, JAK1, LRIF1, WDR33, SPATA7, STAP1, HSPA1B, TNFRSF10A, CREB5, TRADD, CAMK1D, GKAP1, STX7, OAZ3, APLP2, USP47, ENPP1, PTPN12, PSMB2, EIF3B, EIF3D, ALDH1A1, TMEM259, SELENOS, CFL1, STK4, TIPRL, ATP5MK, KMT2B, PTMA, CTSS, HSBP1L1, CLIC1, UTRN, PAFAH1B1, SH3GL1, OSTC, COX8A, AP2S1, CDK11B, RHOG, TRIP6, U2SURP, RPS9, HNRNPM, PIK3C2A, SOCS3, TXNDC15, RALA, APRT, KDM2B, PLXDC2, FAM76B, ZC3HAV1, PHACTR2, PLS3, MRPS18A, CLEC10A, ZBTB43, MRPL13, NOM1, BRD7, TSPO, SMAD2, TRIM28, HES1, CLIC5, CHRAC1, NSD1, KARS1, LARS1, NDUFV2, CDC42SE1, NMI, PPID, H2AZ2, MCTP1, SLU7, FAM228B, PAICS, BASP1, XBP1, TCF4, PTGER4, CAB39, SMC4, SLC22A8, HSPA6, HNRNPA1, C1QA, OAZ1, PAPOLA, NCKAP5L, B3GALNT2, ATF7IP, UBL5, DTNBP1, DENND5B, SGPP1, NPM3, CHCHD7, AK4, KLF2, UBE2J1, PAK2, STAT5B, UBA2, ETF1, LRPPRC, PHACTR4, FAM107B, DNAJC17, TMEM183A, M6PR, TXNDC12, FMO5, CNN2, NDUFA13, RARS2, TYROBP, RPN1, C19orf53, ZNF274, XPO1, SPECC1, PDIA6, OGA, FAM32A, CDC123, RPS29, PRKACA, PECAM1, TXLNG, CLCN3, NOC4L, ZFAND2A, FCGR3A, TCEA1, NAA25, RNASEK, TFDP2, TSPAN17, FAM171B, BRMS1L, RBM5, ACTR6, CHFR, SMDT1, G3BP1, HSPB1, UBE2B, CYBA, DNAJC3, VRK2, SENP6, ITM2B, RPS20, EGF, PCM1, ST13, HABP4, AKR1A1, PRKCB, MPHOSPH8, RUNX1, ATP5MC1, ZNF292, KIDINS220, TMED8, NEDD9, FIP1L1, PDS5B, MOB1A, CREBBP, EAF2, SMARCD2, ATG3, BAG3, NR4A2, ILKAP, ZNF639, WDFY2, EEA1, GMPR2, ALDH9A1, VKORC1, UBE2D3, MOCS2, PPAT, CAND1, CMTM6, ATAD2, TMEM50A, NKAPL, SRGN, TENT5A, ATG2B, CXCL16, NRBF2, BIRC3, ENPEP, UGCG, SLC25A3, APOBR, CCL20, DDIT3, PABIR3, GRB2, SRM, BICD1, LCP1, BHMT2, UPF2, SP3, RPL24, CD63, ARGLU1, ATRX, ICAM2, IDH1, HADHA, CX3CR1, UGT2B7, RBM10, UBE2S, SIDT2, VPS13A, APBB1IP, HNRNPR, PLCD1, IQGAP1, TMEM258, SLC4A7, ICAM1, FLAD1, UFM1, BAZ2B, KMT2A, TPT1, ATP6V1B2, SPOCK1, HSDL2, SNRNP27, KMT2C, MANEA, CLEC4E, WASHC4, FAM133B, TSPYL2, FMR1, MTMR6, KPNB1, RPL36, JOSD1, PEA15, LARP4, RPSA, CCT2, CYP2S1, USO1, RAB10, RALB, AOAH, CLIC2, HERPUD1, TCEAL4, RGS10, RUFY1, WNK1, STAU1, GZF1, POMC, HDLBP, TRAFD1, RPL30, GUCY1A1, RAB14, ADAP2, CD83, ARAP2, BCLAF1, SBF1, TRAPPC10, PCBP1, AMD1, EZH1, ZFR, ZC3H14, SPARC, GSPT2, EVI2A, LAT2, UBE2L3, SPTY2D1, PTEN, SERINC1, GLRX, CCDC186, RAP1A, SPINT2, GNL3, KANK2, ATP6V1F, SLC38A2, PHF23, PCBP2, CPAP, PABPC1, TMEM164, SLC39A13, HMGN1, GCA, RPS19, TBXAS1, ITPR2, RPL15, SH3BGRL, RPS10, CNBD2, ALDOB, OSTF1, MGRN1, ORMDL1, PDCD6IP, G0S2, SLC4A1AP, PCNX4, ARHGEF9, MON2, NOMO2, DIAPH1, TACO1, PARK7, HLA-DMB, CADM1, ZNF675, PIAS4, KREMEN1, FLNA, ODR4, CREM, GID8, TCF25, NUP37, HSPA9, SUB1, CALD1, CD86, ZNF32, CSTA, MBP, HIVEP3, RTL5, DDX23, CDC37, PNISR, SNRPE, RCE1, MAP4K3, PRDX2, ZNF22, GNAQ, CREBRF, CYRIB, PLEKHA5, SLC43A2, MAGOH, STT3B, RPL8, SRSF2, BCAP29, PPP1CC, GNAS, MRC1, GHITM, SNRNP70, NDUFA3, RMDN1, UBXN1, GRK3, ABRACL, ARHGAP27, ARHGAP45, EIF3I, TUBB, NABP1, MSANTD4, PLRG1, TARS1, NDUFS5, DDX18, IK, SPEN, TNFAIP3, DPY30, MIDN, DSTN, C6orf120, HDAC2, BBS2, GNPTAB, LSM1, CENPB, SLC22A11, OSR2, SLC25A36, NPB, HSPH1, VIPAS39, RAB12, IGBP1, NOL7, DHRS4, CCS, MARK2, GAB1, TTC32, CHMP5, HNRNPH1, MLF2, DDOST, GATAD2A, TAX1BP3, EPRS1, PACC1, SNX14, EIF4G3, PIP5K1B, CTBP2, WDR45B, RWDD1, SH3BP1, MRFAP1L1, DNAJB14, CDS2, RTN3, RNF130, PARP11, BOLA3, BNIP1, EXOC4, STX17, TCP1, PHIP, IDS, MSL1, TBK1, NECAP2, BTG3, SELENBP1, SLC25A13, CTSB, INCA1, SRSF6, SMIM24, SNAP29, GTF2A1, BORCS5, MS4A7, CITED2, EIF5A, TSLIG3B, APPBP2, SRSF10, NDFIP2, RAB31, SLC7A13, PAPSS2, ATP5F1B, DDX17, CHD9, CELF2, TUBA1C, ZBED11, PFKL, H2AC20, C2orf69, BRWD3, LMO4, ANXA11, ERBB4, N4BP2L2, POP5, TBC1D8, COX7A2, ADSS2, CYTIP, ENPP4, IPO5, RNF114, LSM8, DNPH1, TAF1D, PTPRE, FKBP15, MIMS2, SLC16A12, WAC, EIF3H, CCDC88A, IFIH1, ZC3H13, TMEM41A, BCAS1, INHBA, CILK1, CNOT2, HEATR6, GOLM2, WDR45, DHX35, RXYLT1, ENY2, SUMO2, SKAP2, PDAP1, ARHGDIB, CALR, SEPSECS, IL1RN, AFTPH, CCND1, WDR13, NHP2, MALRD1, PSMB3, POM121, PRKAR1A, RAC1, PPIP5K2, HNRNPA0, CNBP, PAK1, HEXIM1, DOK2, RGS19, ZMIZ1, SLC25A17, NEMF, ACTR2, RUVBL1, DCAF6, ATF3, RPL27A, SNAP23, GTF2H5, NPAS3, MBD4, CRBN, YWHAE, PPFIA1, SHOC2, USP24, HLA-DRB1, KLF15, FCER1G, ANXA1, CTSC, ARMH4, GAS1, UTP23, RNF20, ARFGEF2, HLA-DOA, CLDN5, CD74, LIN52, ID2, TXNDC16, CARS2, NAMPT, RB1CC1, COTL1, NDUFC1, USP10, PRPF18, HNRNPD, ANKRD37, STK38L, CORO1A, TPP1, CNTLN, AKAP7, SAP18, GOLGA4, LGALS3, PPP1CB, NPHS2, SAFB, MED13L, ATP1B3, DYNC1H1, CDV3, COPS6, HCLS1, ADISSP, CHCHD10, EEF1A1, PTGDS, MFF, SLC20A1, BACH1, SEC61G, EFEMP2, ACSF2, EIF4A1, SP100, GTF2H1, RSF1, RWDD2B, FAM174C, ATP6V1G1, CHD4, SLK, HEXB, CDKN1C, CD300A, ARPC4, S100A6, PPP4R2, PDLIM5, VPS41, PCDH7, CDKN1A, MYO1F, MTLN, BCAS2, ESD, DDX28, PRPF19, KAT6A, EEF1AKMT1, PLEKHM2, EVA1B, SUPT20H, CD163, ZBTB38, ATP6V1D, N4BP1, TIMM44, YME1L1, PDCD6, CTSO, NEDD8, SFT2D2, FLII, GLS, NETO2, SCHIP1, LIMD2, OS9, ARF1, IDH3G, RABL2A, CLCC1, COQ2, SRSF7, PRR13, RBM25, CD84, ELF4, FAR1, HRK, PRKDC, PSAP, UBE2Q1, LGALS9, RHOA, TMEM59, PRPF6, UBE2I, RSRC2, STK17B, RPS21, PHF3, SNRPB, SLC33A1, PIAS1, MACF1, ACSL4, CWC15, CHST13, C12orf60, TRAPPC6A, ASAH1, ATP5PO, RFK, IER5, SF3B2, IFT54, CTSZ, GGT6, ZCWPW1, FCGRT, RPS27A, PSMB7, SNRPN, AP2M1, OSBPL9, SF3B5, TRA2B, FAM199X, CENPC, YY1AP1, SLFN5, MRPS14, EIF2S2, SELENOK, AIF1L, ARFGAP2, CCDC97, DOCK3, STRN3, GK, CEBPA, TKT, ERI3, WFDC2, NPNT, SET, RPL18, TM2D2, CXCL14, MME, MTFMT, POU2F2, TZMP1, LAMTOR1, POM121C, GIT2, ECPAS, SYAP1, CEBPZOS, BST2, C5AR1, CCL5, VSIG4, THOC5, LAMTOR4, SCIMP, BPTF, CXXC5, SGK3, SPECC1L, CCDC112, ZNF318, C11orf58, TMEM154, C1orf54, SFSWAP, SCLT1, L2HGDH, IL1R2, MRPL9, RPL5, LCP2, CCDC69, GLRX3, FGR, UBAC1, CTSD, MGLL, SLC8A1, RTN4R, HSPBAP1, EML4, EFCAB14, SSX2IP, GNAI3, PTMS, CUL5, CSRNP1, CSGALNACT2, HBEGF, DCAF7, GBP4, EIF4A2, SKIL, OXR1, DPYSL2, RFX1, PLD4, SLC39A7, RARS1, ABTB2, POLD4, TBL1X, IDH3B, SERPINB1, CERCAM, HPS5, NR4A1, TMF1, CC2D2A, TJP1, SMIM7, CFL2, PFDN5, ATP5F1A, KMT2E, MCRS1, NOP56, HSPBP1, SETDB2, NFKBIZ, NOC3L, SSH1, FCGR2B, BIN1, RNF145, RNF4, HSBP1, CEP78, RNMT, NIFK, EWSR1, HADH, CD69, FOXN2, IBTK, LEPROT, IMP3, PKN2, LYST, PTPRO, SMG1, ATP6V1G3, CST3, PIGP, SEC61B, LNPEP, TUT7, SEM1, TIMM50, TXN, UBE2E2, MYADM, RAB11FIP1, DHX9, NEK3, AAMP, CISD2, HLA-B, NDUFAF2, UQCRB, TTC1, TMED2, DNAJC15, RFESD, AP1S2, RGS1, ZNF710, TIPARP, PRDX1, AQR, TTF2, ACP1, HNRNPH3, MPHOSPH10, PRMT9, PSMD7, ACTL6A, LDHA, OFD1, RIOK3, CRNKL1, NCOA1, COX5B, ZFAND5, AK6, GSTO1, DAG1, GOLIM4, LRR1, RPS4X, PIK3AP1, ALDH3B1, ZMYM4, COX6C, PLIN3, DDA1, HNRNPAB, DDX60, NR4A3, ELOVL5, MCL1, KCTD12, CACYBP, TXNIP, ZEB2, RBM6, CTR9, CNDP2, JAG1, SELENOT, GIMAP7, RPL35A, QTRT1, MED12L, FYB1, DHX40, B4GALT1, CCNB1IP1, ZNF581, TMA7, ETS2, HSP90B1, METTL23, NLRP3, DDX46, RAB8B, AKIRIN1, GLO1, ARL4C, YTHDC1, APOL6, QPCT, NOP53, NDNF, LRCH1, PRDX4, BUD23, PLEK, ARHGAP15, ISCU, WDFY4, COIL, RTCA, SRSF3, MSN, SLC4A8, PCNX1, TRAPPC6B, BECN1, MAP4, ARFRP1, PCNX3, CCDC25, KDM5A, CYB5R1, LACTB2, FAM193A, SNX2, GOLGB1, NME6, MACO1, ARPC5, ZFP36L2, H4C3, NBAS, ITGAX, VPS36, ILF3, TAP1, MEGF9, PIGK, JADE1, UQCRHL, RIPOR2, CNOT6L, RABEP1, GIMAP2, YBX1, DUSP6, CIAO2B, RPL23, CHD1, C1orf115, ATP1B1, MAPKAP1, REV3L, CDK17, GINM1, ZFAT, ANKRD36C, NFKB1, RIDA, CDH16, SERTAD1, PDIA3, TYRO3, IER2, UBE3A, DDIT4, FBXL15, DENND5A, NOP16, FBXO22, CCL4L2, YDJC, UMOD, ASCC3, GPBP1, PPP1R1A, SSR4, DBF4, INIP, SMC1A, TRAP1, RIF1, UNC13D, PDCD10, GPR155, SPRY1, PHTF1, P2RY13, GNB5, NIPSNAP3A, NCF4, SPCS3, METAP2, FNBP4, TRMT112, COPB1, FBXW7, GORASP1, FKBP8, FTH1, SMIM26, PPP2R2A, TAGLN2, VAMP8, ARID4A, ATP5MC2, UFC1, BAG1, LACTB, IFFO1, SERBP1, GALE, MPEG1, ZNF211, ARHGEF2, HCK, AEBP2, RPS7, VPS13D, SCAND1, PNP, XRCC5, CRYBG2, DDX52, CD93, LRRK2, AK2, PKIB, ATP5PB, C14orf119, CCDC127, UQCRC2, LMBR1L, LAPTM5, TRIB1, FAM13B, STAG2, TMSB4X, PLD3, GPT2, PRRC2C, NUCB2, STAT1, WBP2, NVL, EPC1, PLA2R1, HTRA1, PITPNB, HEATR5B, HAT1, PRDX5, CMIP, TUFM, SON, PEF1, TRIM44, STAMBP, ELOB, IFI27L2, UBC, WDR70, AKAP8L, TMEM87A, MAF, TRIO, THOC2, CLTA, RBM48, FOXO3, ARCN1, TENT2, SPG21, MYCBP2, MYOF, MINDY3, ST3GAL1, HMGN3, BCAP31, TOR1A, PLIN2, SECISBP2, ZHX1, COA8, RGS2, ZNF275, FCGR2A, DNAJC4, AKAP13, MED25, PPIG, KDM6B, SAMD9L, SLC4A4, NOL8, BNIP3, PTPN11, UQCR11, CHORDC1, VARS1, CCDC59, SAC3D1, SPTSSA, IFT20, BCKDHB, ITGB2, ZFYVE16, AZI2, DMAC2L, FBRS, SETX, LRG1, PHB1, HLA-DPB1, LTBR, ANAPC5, BORCS7, BRIX1, ATP5F1D, NCF2, PHKG2, SLC2A3, CASP10, AXL, GPR65, TOMM70, HIPK1, NPLOC4, MRPL21, ATP2B1, FBXO25, LUC7L3, SEL1L, IRF2BP2, FOSB, FBP1, PSMA4, ERP29, AFF3, UIMC1, RPL27, MRPL42, VPS35, PHF11, MRTO4, GSKIP, FXR1, SNRPF, ALDH3A2, ENG, CES2, PXK, POLR2B, LATS1, MANBAL, B4GALT5, CMTM3, RPGRIP1L, PPP2R5C, ADA2, DNAJA1, ENTPD1, SHFL, SIL1, GIN1, NBN, DCTN3, MIA2, BZW1, MAN1A1, RBM17, SFPQ, CHCHD2, NOL9, TUBA1A, PARP14, DUSP5, CHCHD3, RIPK2, MED21, ST3GAL6, ZRANB1, RETSAT, TMEM123, BRD4, ASAP1, TYMP, GGTA1, GAPT, DUS2, TFAM, IL15, STIM1, CUL3, TRIM8, MRPL55, TENT4B, FAM120A, APOL3, SSR1, IFI30, PKP2, ZBTB1, MAPK1IP1L, ZBTB35, TOMM22, NFIB, NLN, A2M, RNF213, EXD3, NICOL1, MT-ND3, ANKRD17, WDR1, COX17, PER1, DARS1, RPL26, OTULIN, CHMP1B, SLC11A1, KIAA1586, KRT10, UBL3, CCNT2, CDC5L, NEURL3, ZNF597, TSLIG3A, PUM1, OSBPL11, PET117, CNPPD1, RETREG1, USP36, UQCRH, ELFN1, CGAS, DOCK10, MAN2A1, RBFA, FKBP1A, ATP7A, RASD1, HSP90AB1, MRFAP1, PTBP3, NUDT2, FNBP1L, ATP5MJ, ITPKB, KDM3A, DCAF5, MED10, KLF4, SNX5, PRMT3, RAP2A, BCL2A1, HNRNPA2B1, RPAP3, COX18, KIF5B, ZNF180, TNFAIP2, DDX3X, GPX4, DCN, FILIP1L, RLF, NUP58, ARHGAP1, PPM1G, CD52, ELOF1, TIAL1, BST1, NDUFA10, GPX1, SLC39A10, LRRC49, CSKMT, PPP2R5E, SMIM20, METAP1D, DEFB1, CHD1L, OLR1, RPL7A, ACTR3, NEFM, THY1, IL1B, GEMIN8, JMJD8, EIF2AK2, ISG20L2, FAM120AOS, USP32, PDZK1, ARHGAP4, RGS18, ZCRB1, PSMB9, HM13, HIF1A, NOXA1, PSMG2, PCOLCE2, HERC1, FLRT3, RPLP0, SLC6A13, CPSF6, RPS3A, DPP7, CLINT1, DHX36, NXT1, MS4A6A, CHCHD1, EIF5B, FAM229B, KIAA2013, HNRNPUL1, HLA-DRA, HMGB2, SCAMP1, IFI16, ATE1, DEPDC7, ARFGAP3, ITSN2, BCL2, RPS18, IGFBP7, RUFY3, LIG3, ZNRF3, CIRSR, LAPTM4B, PODXL, CPSF2, MBOAT7, CPPED1, SBDS, COX7C, C11orf68, SLC3A1, CCDC6, PTAFR, DRAM2, LMAN2, GPR183, RAB8A, SCAF11, SLC16A9, ABCD1, BHMT, TOMM20, BAHD1, MANBA, HP1BP3, SIPA1, ZMYM5, SLC25A25, RBBP4, ARPC2, MIOX, PDHA1, SLC16A4, DDX5, SLC49A3, RBBP6, CLEC2B, PPIL4, XAF1, H1-2, PARP1, JPT2, TUBB4B, RP2, BHLHE40, ANXA5, TMEM43, ANKRD13A, SLC50A1, MIMS1, GTF3C2, DOCK11, ANP32A, PIP4K2A, SAFB2, GABPB1, POLR1D, HNRNPU, STRAP, JUN, POLR1F, HADHB, NIBAN1, BLTP1, SMG6, SUGT1, GC, BDP1, THRAP3, NCOA4, ATP10A, FASTKD5, GNG5, ADCY6, IRF5, EPB41, RANBP2, SMYD2, SUZ12, CLDND1, PPM1A
Column: Table_6.xlsx-DC-gene_id

Genes (854): CFAP68, MARF1, ETHE1, PKM, AKAP11, SURF6, DROSHA, NPHS2, CHMP5, IGF1, PAWR, SMCO3, ERICH1, EIF3H, ACBD5, CLEC4M, BMP6, STAT3, AHCYL1, TMX4, H2AC8, PABPC1, ABCB1, METTL21A, ACSL4, TLN1, EMC4, LITAF, PDLIM7, NEU1, PCP4, RSPO3, FMNL3, ASS1, ATF3, HNRNPF, CCND1, LYRM2, METRN, IDI1, PSMG3, PHB2, CADM1, FOS, HEXIM1, TMEM219, LRIF1, MYL12A, WT1, DNAJC10, FNDC3B, TARS1, MRAS, CRYL1, CLINT1, UFD1, MAT2A, H2AC6, COL3A1, ATF4, ERG28, ANGPT2, DECR2, RPS2, MAPK1IP1L, SLC2A4RG, DCXR, SLC4A4, LRRFIP1, SCD, BORCS7, SULF1, SSR2, C1R, ZNF503, MRPL20, VEGFA, SNX9, DDIT3, MRPL54, WWOX, ROBO1, ANAPC5, PRDX6, RPL26, RNPEP, FGB, NDUFAF2, PPP1R9A, HP1BP3, HSP90AB1, ATP6AP2, IER3, APOE, IER2, OXTR, RDH11, ROCK2, CTSC, ST13, KLHL20, ACTB, LRPAP1, TNRC6B, NUPR1, PLTP, ARL4A, CIB1, BEX3, CDC42BPA, MINDY2, MT-ND4L, THY1, MVD, GRB2, MT1E, TNFSF10, LGALS3BP, HSPB8, ZNF304, DPM2, C6orf118, SLPI, FCMR, ITM2A, GADD45G, PLEKHA3, PDCD6, RGS2, MMAB, MARCKSL1, CLSTN2, BTBD7, CLDN3, RGS5, POLD2, RAD23B, SQOR, CYP1B1, PDLIM1, EGR2, IFITM3, VDAC2, SNX6, TCF12, FUT6, PPIE, ITM2C, DSE, DPYS, PNKP, RNF157, TAPBP, RRAD, RPS28, ACTA2, SRPK1, ARID4B, SLC38A2, MRPL33, MORC3, PRDM2, HLA-C, UBC, PSMB9, OARD1, RAB3B, EPB41L4A, PDGFRL, SORL1, CHD4, SLC3A2, RPN2, TTF1, PHGDH, LY6E, DZIP3, VCAM1, SST, FAM107B, UROD, PPFIA1, PDLIM5, HSPE1, STAT1, COQ2, RFLNB, ZNF511, TUBA4A, CNDP2, MAOA, MDK, MAP1LC3B, ARIH2, ACTG1, PALLD, CD83, RBMS3, CLCNKB, ATP5IF1, IL1R1, GPNMB, TBCB, DCUN1D1, RIOK1, CRIPT, DDX3X, NUCB1, CCDC90B, ZC3H7A, PSMA3, ATP1A1, FABP1, TOMM7, CUBN, PHF20, C12orf75, SLK, GET1, MGP, TIPARP, INTS11, ZNF652, TUBA1C, SQLE, CLDN16, MYLK, PRELID1, RSU1, PEPD, AGMAT, SMIM24, RASAL2, HSPH1, TPMT, RALY, SOCS1, ZNHIT6, YTHDC1, ZMPSTE24, SLC5A12, SSBP2, C11orf68, XBP1, ADNP, PURB, ERC1, SHISA4, CPM, ZC3H7B, NF1, DYNC2I2, C1RL, VAMP2, EIF1AX, CXCL1, BBOF1, NOP16, ANGPTL3, FSD1L, YARS1, BAG1, MBNL2, PLS3, EFNA5, UBE2S, FAM229B, TYRO3, SPRY1, CXCL14, PCSK1N, OSBPL8, GTF3C3, DSP, FDFT1, ALDH6A1, UBAP1, BHMT2, UBE2Q1, SPAG16, STUB1, CCNL1, SLC7A2, ARHGAP23, BRCC3, INSIG1, EBAG9, PTMS, SMARCC1, SLFN5, ERAL1, RPLP0, DYNLT2B, RGS9, DDX3Y, C5orf24, MRPL28, HLA-DMA, CHCHD5, ACAT2, BNC2, IFNGR2, URM1, HSPA5, PLEKHH2, NPR3, CIAO1, MYEF2, SH3BGRL3, SOAT1, MORC4, SLC16A9, RPL35A, HMGCS1, SLC22A12, CLDN4, AOPEP, SLC39A10, ACSM2A, THBS1, HOXA5, CXCL10, TRIM2, GLUL, MRPL2, HACL1, FXYD6, CIRBP, TMEM147, NMT1, NHERF2, SNX17, MSLN, NOLC1, ZBTB16, TCEA3, FOXO3, ARPC5, CTSB, SYPL1, SOS2, FSTL1, PNN, AR, NDUFS4, KIAA1217, SASH1, RNPC3, FLG, GPD1, RSRC2, PCBD2, SEC22B, BRD7, NDUFC1, SCIN, RNF145, GKAP1, CDCA7L, HLA-A, BRD3, KRT8, ZNG1A, CNIH1, PWP1, OSBPL9, IL13RA1, LAMTOR1, ZNF706, CTSA, SERPINA1, LPCAT2, WAPL, OSBPL1A, ANXA11, ZBTB7C, TAF1B, RPS4Y1, PLAAT4, PCMT1, CUL3, MRPS18B, MITD1, MSMO1, TUBB4B, KNG1, TMEM52B, SLC22A2, MECOM, METAP2, SCML1, BBOX1, PTP4A2, VCL, RAB13, MYDGF, ACAA2, B2M, POP7, RBM3, RASD1, PPP1R1A, PRLR, PIK3R1, BEX4, SLC35E1, GPC4, SNX4, HSP90B1, SNRPE, PPP1R16A, GTF2I, LARP1, MLLT3, ERP27, GPRC5C, PHF11, CLIP4, TRMT10C, PLPP3, BTG2, CD24, POR, DYNLL1, EIF4B, H1-2, SUCLG1, NIPBL, RBBP6, SPECC1, CMAS, DDX21, EIF3M, MDH2, ALPK2, ADM, B9D1, COL8A1, CCN1, GID8, BMPR2, BLOC1S5, IGFBP4, CFI, H2AX, RPL7L1, SUZ12, TACC1, ANKRD1, PCM1, CARHSP1, PPIA, MZT2B, COMMD6, HSPA4, SPATA7, QPRT, RBP5, PMAIP1, AK4, ATP1B1, SELENOW, NFKBIZ, WWP1, PPP3CA, LACTB2, NCOA1, UMOD, RPL10, PTDSS1, RAB29, CAMKK2, MIOX, NKAIN4, CHCHD10, U2SURP, CA12, ALCAM, SYAP1, RBCK1, NRIP1, TBCA, HMGCL, GLB1, NNMT, QDPR, MYLIP, ASPH, HTATSF1, LGALS1, CDKN2AIP, LPAR6, JMJD1C, IRF1, CITED2, ARHGAP1, SLC3A1, EGR1, MRNIP, SLC12A1, TNFRSF12A, ZNF106, FXYD2, RPA2, EIF1AY, ACTR2, SULT1C4, SLC13A3, AEBP1, SAFB2, CAV1, AIF1, DKK3, NQO1, GPC3, CHI3L2, TMEM134, SLC25A3, TUBB6, RASSF8, PSMB3, CIMAP1B, LAMP5, MRPL57, NREP, SNRPN, CHD3, SYNCRIP, GSTM3, RBP4, FOXRED2, ITGB8, CDV3, TPM4, CLDN1, MAP3K5, TMEM123, HES1, GADD45B, CFDP1, PLAAT3, VPS41, ISOC2, ADIRF, FUS, MMP7, KMT2A, NUFIP1, FOSB, RCN1, YEATS4, TACSTD2, ZRANB2, C1QTNF7, UXS1, MT1G, KLF10, PTPN1, PTGDS, PLEKHA5, NDN, MT2A, CIMAP3, APOO, CXCL12, ID4, SYTL2, KPNA1, OGFRL1, ARID1A, ZNRF3, BRD4, HSD17B8, PFKP, MT-ND2, CLCN3, PRKRIP1, MED25, NMRAL1, IFT81, MAGED1, SCO1, ILRUN, FBXL15, TULP3, NEMF, ATP2B4, PSMB1, CFAP276, TANK, EDIL3, CLDN10, CCND2, RUVBL1, MAP3K2, ZBTB20, VPS35, ING1, SLC25A4, SETD3, NDUFA11, CHORDC1, TYMP, CCDC6, HCFC1R1, APIP, THOC2, SYK, DNAJB1, IVNS1ABP, ID1, JUN, MRPL52, IGF2BP2, CHPF, PIAS1, YWHAH, HSPB1, TSPAN31, SDHC, CRTAC1, MCCD1, ZNF518A, HBEGF, YBX1, RBM17, SESTD1, VGLL4, MTSS1, SH3GLB1, DEPP1, KRT7, CCNT1, MNAT1, HIBCH, PPP1R15A, DDX54, TMEM184C, JUNB, RNF44, IFIT1, GOLGA8B, RIPPLY1, S100A4, RAI14, GMNN, COL4A1, TM9SF3, ID2, GLUD1, MAPKAP1, DDX18, GRINA, SLC13A1, PSAP, IFI6, DDIT4, DPH3, MYL6B, SLU7, PPP2R3A, RARRES2, EFNA1, BTN3A2, AP1S1, TCEAL9, CMBL, ADH5, ALDH1A2, MGAT4C, FAM111A, SRSF7, CFLAR, ARL4C, PON2, LMNA, FAM3C, OAZ1, OGA, MRPL14, TAGLN, ARHGAP24, MITF, CCDC80, TEFM, FN1, H1-10, PDGFD, FBXW5, NOL8, PFDN6, UBAP2, COPZ1, HNRNPA2B1, SLC16A12, MAFF, GRIPAP1, CPLANE1, C9orf78, ARHGAP29, TFDP2, ZNF551, BEST1, FABP5, CTDSPL, FRS2, WASHC2C, SNAP47, TCF4, CES2, EVA1C, DEFB1, ING2, MFAP1, MT1M, TRAPPC2L, KLF5, CPAMD8, MT1X, TNFRSF11B, PLK2, NR1D2, DAZAP2, SPAG7, PRPF38B, TUBA1A, PPFIBP1, NHLRC2, BIRC3, CREB1, SERTAD1, BLOC1S1, NDUFS7, CDH16, KDELR3, PRPF40A, HEBP2, LYPD1, ARHGDIB, C1S, GALNT14, HSD11B1L, PTN, CLCC1, SGK1, MMP24OS, FBXO21, DIPK2A, SHTN1, DUSP1, SDF4, TUSC1, FSTL3, SFRP1, TLE5, GAPVD1, KREMEN1, TSNAX, SFXN1, SOX4, SOD2, CLU, FAH, WDR43, SLC37A4, VMA22, NFIB, RTL8A, RTN4, TMEM38B, KLK7, TMEM167A, MRPL55, UGT2A3, DNAJA1, SYNE1, TLK1, EMID1, ATP1B3, TNFSF13B, S100A10, AK6, GSTA1, DYNC1H1, AP5S1, TPM2, SDF2L1, RPL36AL, GATM, RRAGD, TUBB2A, MT1A, LCORL, HAUS2, ZFP36L2, MTR, ID3, TSC22D1, IQGAP2, FTL, HOXA7, SLC25A24, KLF4, ERLIN2, RGS4, ITPA, SENP5, FHL2, CCN6, FADS1, WSCD2, ACAA1, HSP90AA1, EIF4A3, ATRAID, PTPRD, RLF, IFITM2, DNAJB4, RAB3IP, UGT2B7, MACROH2A1, ALDOB, FTH1, IFI35, TSPAN2, MT1F, CLIC4, FUNDC2, ADSS2, WSB1, ZNF770, TSLIG3A, RPS14, AHNAK, AKAP5, DCUN1D4, RBX1, CFAP210, SMIM19, DERA, GPX3, GNAS, ORMDL1, UACA, CALM3, NIN, NSA2, C3, TUT4, USP11, HLA-DRB5, WFDC2, CXCL2
Column: Table_3.xlsx-MES-gene_id
Caption: in IgAN patients with healthy counterpart. Entire lists of cell-type-specific DEGs were displayed in **Supplemental Table 3**  DEGs in cell subtypes of glomerulus comparing IgAN and control subjects. Abbreviations were as follows: pct.1, the percentage of cells where the gene is detected in the first group (IgAN patients); pct.2, the percentage of cells where the gene is detected in the second group (control subject); avg logFC, log fold-change of the average expression between the two groups, positive values indicate that the gene is more highly expressed in the first group  Click here for additional data file

Paper: PMC8085501 (part 9 of 12)
